Paper: PMC12684579
Gene lists read by software from the paper's tables and supplementary files (Rummagene). Names were converted to human gene symbols, whatever the organism studied; row order is not kept.

Column: JAH3-14-e039977-s001.pdf-19-Unnamed_0
Genes (8): ASXL1, ASXL2, DNMT3A, IDH1, IDH2, JAK2, TET2, TP53

Column: JAH3-14-e039977-s001.pdf-21-ASXL2
Genes (5): ASXL1, IDH1, IDH2, JAK2, TP53

Column: JAH3-14-e039977-s001.pdf-22-Mutation
Genes (30): ANKRD26, ASXL1, BCOR, BCORL1, BRAF, BTK, CSF3R, DDX41, EZH2, FLT3, IDH1, JAK1, JAK2, KDM6A, KIT, KRAS, MAP2K1, NOTCH1, NOTCH2, NRAS, PLCG2, PTPN11, SETD2, SF3B1, SH2B3, SMC3, STAG2, TERT, TP53, U2AF1

Column: JAH3-14-e039977-s001.pdf-24-SRTBP1
Genes (17): CALR, CBL, CEBPA, DNMT3A, ETV6, GATA2, IDH2, MYD88, NPM1, PHF6, RAD21, RUNX1, SMC1A, SRSF2, TET2, WT1, ZRSR2
